Paper: PMC10263444 (part 2 of 2)
Source: Rummagene, which extracts columns of genes from supplementary tables. Genes are given as human symbols even where the study used another organism, and not in the table's order.

Column: NIHMS1890046-supplement-Table_S3__Bulk_RNA-Seq-Based_Naive_CD4_T_Cell_Differential_Gene_Expression__Related_to_Figure_4.xlsx-Heatmap_Clusters-gene
Caption: genes (clusters 4 and 5) highlighted in Figures 4B and 4C and listed in **Table S3**
Genes (2005): A1BG, AASS, ABCA10, ABCA3, ABCB1, ABCB9, ABCD2, ABCG1, ABHD17C, ABI3, ABTB2, ACAA2, ACACB, ACBD4, ACBD7, ACER1, ACER2, ACHE, ACKR2, ACKR3, ACOT11, ACOT7, ACSL1, ACSL6, ACSM3, ACTG2, ACTN4, ACTR1A, ACVR1C, ADA, ADAM12, ADAM19, ADAM23, ADAM8, ADAM9, ADAMTS6, ADAMTS7, ADAMTSL1, ADAMTSL2, ADAMTSL5, ADD2, ADGRG5, ADGRG6, ADIPOR2, ADM2, ADPRM, ADRA2B, ADRB2, ADSS1, ADTRP, AFF2, AFMID, AGBL2, AGPAT4, AGPAT5, AHNAK, AHR, AHSA1, AIF1, AIF1L, AJAP1, AKAP3, AKAP5, AKAP7, AKR1C3, AKTIP, ALB, ALCAM, ALDH4A1, ALG1L2, ALOX12B, ALOX5, ALOXE3, ALPK2, AMDHD1, AMIGO1, AMMECR1L, AMN, AMPD2, AMPH, ANGPT1, ANGPTL6, ANKK1, ANKRD13B, ANKRD18A, ANKRD24, ANKRD30BL, ANKRD50, ANKRD55, ANLN, ANXA1, ANXA2, AOAH, AP1M2, AP1S3, AP2S1, APBA1, APC2, APH1B, APLP2, AQP7, AQP8, AR, ARAP3, ARC, AREG, ARG2, ARHGAP29, ARHGAP32, ARHGAP39, ARHGAP42, ARHGAP8, ARHGEF26, ARHGEF40, ARHGEF7, ARID3A, ARMCX1, ARPC1B, ARPC5L, ARPP21, ARRDC3, ARRDC5, ARSK, ARTN, ASB1, ASB12, ASB9, ASF1B, ASGR1, ASIC1, ASMTL, ASPM, ASTL, ATAD3A, ATF3, ATG2A, ATOSB, ATP1B1, ATP1B3, ATP2B3, ATP6V0A1, ATP9A, AURKC, AUTS2, AXL, AZIN2, B3GALT4, B3GNT5, B3GNT8, B4GALNT3, B4GALT2, B4GALT6, BAIAP2, BAIAP2L1, BAIAP3, BANK1, BARX1, BASP1, BATF, BBC3, BBIP1, BBS2, BCAR1, BCAS4, BCAT1, BCL11A, BCL2, BCL2A1, BCL2L2, BCL6, BCL6B, BCL7A, BCOR, BEGAIN, BEND3, BEND4, BEX2, BEX5, BFSP1, BHLHE40, BID, BIK, BIRC5, BLVRA, BMF, BMPR1A, BNIP5, BOK, BPGM, BSG, BSPRY, BST1, BTBD3, BTBD8, BYSL, C10orf105, C11orf21, C11orf96, C12orf42, C12orf75, C14orf132, C17orf107, C19orf38, C1R, C1orf21, C2, C21orf58, C22orf15, C2orf66, C3orf52, C5AR1, C5orf63, C7orf57, CA12, CABLES1, CABP4, CABYR, CACNA1F, CACNA1I, CACNB2, CACYBP, CALCRL, CALD1, CALHM2, CAMK1, CAMKK1, CAMSAP2, CAMSAP3, CAND2, CAPG, CAPN3, CAPS2, CARF, CASTOR2, CATSPER2, CATSPERG, CAVIN1, CBARP, CBFA2T3, CBR4, CBX1, CBX2, CBX5, CBX7, CBX8, CCDC102B, CCDC107, CCDC13, CCDC163, CCDC167, CCDC180, CCDC194, CCDC28B, CCDC30, CCDC50, CCDC9B, CCER2, CCL20, CCL28, CCL5, CCNB1, CCNB2, CCND1, CCND2, CCNE2, CCR4, CCRL2, CCT6B, CD101, CD109, CD14, CD1D, CD200, CD200R1, CD248, CD302, CD38, CD40, CD58, CD79A, CD79B, CD82, CD84, CD8B, CD93, CDC14B, CDC34, CDC37L1, CDC42BPB, CDC42EP2, CDC42EP4, CDC45, CDC50B, CDC6, CDCA5, CDCA7, CDCA7L, CDH23, CDH26, CDH3, CDHR1, CDHR2, CDK1, CDK18, CDK2AP1, CDK4, CDK5, CDK5R1, CDK6, CDKN1A, CDKN1B, CDKN1C, CDNF, CDS1, CDT1, CDYL2, CEACAM1, CEL, CELA1, CENPE, CENPF, CENPU, CEP112, CEP126, CEP15, CEP295NL, CEP55, CEP68, CERS3, CFAP47, CFAP53, CFAP91, CFAP96, CFB, CFL2, CHAC2, CHGB, CHI3L2, CHKA, CHMP3, CHN1, CHN2, CHORDC1, CHP1, CHRNA3, CHRNA6, CHRNE, CHST15, CHST2, CHSY1, CIBAR1, CIMAP1C, CISD3, CISH, CKAP2L, CKB, CKS1B, CLDN1, CLEC18A, CLEC4D, CLIC3, CLIC4, CLIC6, CLIP3, CLIP4, CLN6, CLSPN, CMBL, CMPK2, CMYA5, CNN3, CNNM1, CNTLN, COA3, COA5, COA7, COL11A2, COL18A1, COL1A1, COL1A2, COL27A1, COL3A1, COL4A5, COL5A1, COL5A2, COL6A1, COL9A2, CORO1C, COTL1, CPA5, CPEB2, CPM, CPQ, CPT1A, CPT1C, CPT2, CPXM1, CR2, CRABP2, CRB3, CREB3L4, CREB5, CRELD2, CRIM1, CRIP1, CRIP3, CRISPLD1, CRISPLD2, CRYGN, CSF1, CSF3R, CSMD1, CSRP2, CST3, CST7, CSTF3, CTDSPL, CTH, CTIF, CTLA4, CTNNA1, CTNNAL1, CTRC, CTRL, CTSB, CTSF, CTSH, CTSL, CTSW, CTSZ, CTU1, CUX2, CXCR3, CXCR5, CYB561, CYB5A, CYGB, CYP2C8, CYP2J2, CYP2S1, CYP4F22, CYRIA, CYSLTR1, CYSTM1, CYTH3, DAAM1, DACH1, DACT1, DACT3, DAPK1, DAPK2, DAPK3, DBN1, DBNDD1, DCAF12, DCBLD1, DDAH2, DDB2, DDR2, DDX43, DENND2C, DENND3, DENND6A, DEPDC1B, DEPP1, DERL3, DET1, DGAT1, DHCR24, DHCR7, DHRS7, DIPK1B, DISP3, DIXDC1, DLC1, DLG2, DLG3, DLG4, DLG5, DLL1, DLX2, DMTN, DNAAF4, DNAH14, DNAI2, DNAI3, DNAJA4, DNAJB5, DNAJC6, DNASE1L1, DNMBP, DOCK3, DOK1, DOLPP1, DORIP1, DPF3, DPPA4, DPY19L2, DPYSL4, DRAM1, DRC4, DRC5, DRICH1, DSCAML1, DTL, DUSP19, DUSP4, DUSP6, DYNC2H1, DYNLL1, DYNLRB2, DYNLT1, DYRK3, E2F1, E2F2, E2F7, E2F8, EBF1, EBF4, ECE2, ECHDC3, ECI2, ECRG4, ECT2, EDA, EDAR, EEF1A2, EEPD1, EFCAB10, EFHD1, EFNA1, EFNA3, EFNA4, EFNB2, EGR1, EGR2, EGR3, EGR4, EHD4, EIF4E3, ELAPOR1, ELF3, ELFN1, ELL2, ELOVL3, ELOVL4, EMILIN2, EML5, EMP1, EMP3, ENC1, ENO1, ENO2, ENPP2, ENPP3, ENPP5, ENTPD7, EOGT, EPAS1, EPDR1, EPHB3, EPHX1, EPHX3, EPOP, ERBB3, ERN1, ERRFI1, ERVH48-1, ESPL1, ESPNL, ESR1, ETHE1, ETNK2, EVA1A, EVA1C, EVI2B, EVI5, EXD3, EXO1, EXPH5, EXTL2, EZH2, EZR, F12, F2R, F2RL1, F5, FA2H, FABP5, FADS1, FADS2, FADS3, FAM111B, FAM124A, FAM131A, FAM13A, FAM153A, FAM169A, FAM171B, FAM174B, FAM216A, FAM222A, FAM228B, FAM241B, FAM43A, FAM89A, FAM90A1, FANCA, FANK1, FAR2, FARP1, FAS, FASN, FBLN2, FBP1, FBXL16, FBXL8, FBXO2, FBXO32, FBXO34, FCER1G, FCGBP, FCHSD1, FES, FGF11, FGF22, FGF9, FGFBP2, FGFR1, FGFR3, FHIP1A, FHL2, FKBP2, FKBP4, FKTN, FLNC, FLT1, FLT4, FN1, FNBP1L, FNDC7, FNIP2, FOSL1, FOSL2, FOXM1, FOXO6, FOXP4, FREM3, FRMD4A, FRMD6, FSCN1, FSD1, FSTL3, FTCD, FURIN, FUT3, FUT5, FXYD7, FZD3, GABBR1, GABRR2, GAD1, GADD45G, GALNT18, GALNT3, GALNT6, GAS2L1, GAS6, GAS7, GATAD1, GBGT1, GBP1, GBP5, GCH1, GCNT1, GCSAML, GDPD5, GFOD1, GFOD2, GFPT2, GFRA2, GHRL, GIN1, GINS2, GINS3, GIPR, GJC2, GLA, GLB1L3, GLI1, GLIPR1, GLIS3, GLS2, GNA11, GNA15, GNAI1, GNAO1, GNB3, GNB4, GNG2, GNG4, GNG8, GOLGA7B, GOLGA8Q, GOLIM4, GP1BB, GP5, GPAT3, GPR153, GPR157, GPR171, GPR19, GPR63, GPRASP1, GPSM2, GPX1, GRAMD1B, GRB7, GRHL1, GRID2IP, GRIK5, GRIN1, GRIP1, GRK7, GRM2, GRTP1, GSE1, GSK3A, GSTM3, GTPBP1, GUCA1B, GUCY1A1, GZMA, GZMM, H1-0, H1-3, H2AC11, H2AC17, H2AC18, H2AC25, H2AC6, H2BC12, H2BC18, H2BC21, H2BC5, H2BC7, H2BC8, H3C10, H3C12, H3C6, H4C12, H4C9, HABP4, HAVCR1, HBEGF, HCAR1, HEBP2, HEMGN, HEMK1, HERC5, HES1, HES4, HEY1, HFE, HGD, HHIP, HIC1, HID1, HJURP, HK2, HLA-DOA, HLA-DOB, HLA-DPA1, HLA-DPB1, HMGB3, HOMER1, HOPX, HPCAL4, HPDL, HPGD, HPSE, HR, HRH2, HSBP1L1, HSD11B1L, HSD17B13, HSD17B14, HSD17B3, HSF4, HSP90AA1, HSPA1A, HSPA1B, HSPA2, HSPA4L, HSPA6, HSPB1, HSPD1, HSPE1, HSPH1, HTR6, HUS1B, HVCN1, HYAL2, HYKK, HYLS1, ICAM1, ICAM4, IDNK, IER5L, IFI27L2, IFIT3, IGF2BP1, IGF2BP2, IGF2BP3, IGFALS, IGFBP2, IGFBP3, IGFBP4, IGFBP5, IGSF9B, IKZF2, IKZF4, IL12RB2, IL13, IL17RE, IL18RAP, IL2, IL21R, IL23A, IL2RB, ILDR2, INAFM2, INSR, INTU, IPCEF1, IQCN, IQGAP3, IQSEC3, IRAK3, IRF1, IRF4, IRF6, IRF8, ISOC2, ITGA1, ITGA11, ITGAM, ITGB1, ITGB6, ITPKC, ITPRIPL1, JADE3, JAG1, JAG2, JAKMIP2, JAKMIP3, JHY, JPH1, JUP, KALRN, KANK1, KANK2, KAZN, KBTBD6, KCNA2, KCNA3, KCNC3, KCNG3, KCNH2, KCNH4, KCNJ12, KCNK5, KCNK6, KCNMB1, KCTD1, KCTD11, KCTD15, KCTD21, KDF1, KDM4D, KDSR, KHDC1, KHDRBS3, KHK, KIAA0040, KIAA0408, KIAA0930, KICS2, KIF11, KIF14, KIF15, KIF18B, KIF20A, KIF21A, KIF23, KIF24, KIF26B, KIF2C, KIF4A, KIF5C, KIF7, KIFC1, KIR3DL2, KIRREL1, KIT, KLF10, KLF4, KLF8, KLF9, KLHDC7B, KLHL15, KLHL25, KLRB1, KLRC4, KLRG1, KLRK1, KNL1, KPNA5, KRABD2, KRT18, KRT72, KRT73, KRT74, KRT77, LAG3, LAMC3, LAMTOR2, LANCL1, LAPTM4B, LARGE2, LCA5, LCP1, LDB2, LDLR, LDOC1, LETM1, LGALS12, LGALS4, LGR4, LHX3, LIFR, LIMA1, LIMS2, LIN37, LIPC, LMCD1, LMNA, LMO4, LMTK3, LONRF3, LPCAT2, LPCAT3, LPIN3, LRFN4, LRP1, LRP11, LRP12, LRP1B, LRP5, LRP6, LRRC1, LRRC2, LRRC32, LRRC39, LRRC7, LRRC75A, LRRN1, LRRN3, LRTOMT, LSMEM1, LSR, LTBP1, LTBP3, LTF, LUZP1, LY86, LYL1, LYN, LYPD3, LYPLAL1, LZTS1, MACIR, MAF, MAFA, MAFF, MAFG, MAGED2, MAGI3, MAJIN, MAK, MAML3, MAP1A, MAP1LC3A, MAP1S, MAP2K1, MAP2K3, MAP3K20, MAP3K21, MAP3K5, MAP3K6, MAP3K8, MAPK11, MAPRE3, MARCKS, MARCKSL1, MARK2, MATCAP1, MATK, MATN1, MBLAC2, MBOAT2, MBOAT7, MBTPS2, MCAM, MCC, MCEE, MCEMP1, MCOLN2, MCOLN3, MCTP1, MCTP2, MCUR1, MDGA1, MDK, MEAK7, MEFV, MELK, MEOX1, MEP1B, MEST, METRNL, MEX3B, MEX3D, MFSD2A, MFSD6L, MGAT5B, MGLL, MGP, MGST2, MICA, MICAL2, MICAL3, MICB, MID2, MIMS1, MINAR1, MIOX, MISO1, MKI67, MKRN3, MLC1, MLF1, MMD, MMP11, MMP14, MMP15, MMP28, MMRN1, MMRN2, MOCS1, MON1A, MORN3, MPDU1, MPP2, MPPED2, MPST, MPZL1, MPZL2, MRC2, MROH7, MSR1, MSS51, MT1F, MTCL1, MTCL2, MTCL3, MTERF2, MTHFD1L, MTX3, MUC13, MUC20, MVD, MVK, MYBL2, MYCBPAP, MYCN, MYL11, MYL6, MYL6B, MYO15A, MYO18B, MYO1F, MYO5A, MYO6, MYOM1, MYOM2, MYORG, MYRF, MYZAP, MZB1, N4BP3, NAALADL1, NAB2, NACC2, NADK, NAMPT, NANOS1, NANP, NAP1L2, NASP, NAV1, NBEA, NBPF15, NCALD, NCAPH, NCKAP5L, NCR3LG1, NDFIP2, NDN, NDNF, NDRG4, NDST1, NECTIN1, NECTIN3, NEDD4, NEFH, NEFL, NEFM, NEK6, NEO1, NET1, NEU1, NEU4, NEXMIF, NFE2L3, NFIA, NFIL3, NFKB1, NFKB2, NFKBID, NHERF4, NHSL3, NIBAN1, NINJ1, NINJ2, NIPAL4, NIPSNAP3B, NKD2, NKG7, NKPD1, NKX3-1, NLGN2, NLGN3, NLGN4X, NLRP14, NLRP3, NME9, NOTCH4, NOX1, NOXA1, NPAS2, NPDC1, NPIPB2, NPTX1, NPTXR, NR2F6, NR3C2, NR4A1, NR4A3, NR6A1, NRCAM, NREP, NRGN, NRIP3, NRM, NRN1, NRN1L, NRP2, NSUN7, NT5DC2, NTNG2, NTRK1, NTSR1, NUDT16, NUDT6, NUSAP1, NUTM2A, NUTM2E, NYNRIN, OCM, OPLAH, OPN3, OR52N4, OR56B1, OSBP2, OSGIN1, OSM, OSR2, OTUD7B, P2RX1, P2RX6, P2RY1, P2RY14, P3H3, P3R3URF-PIK3R3, P4HA3, PACC1, PAIP2B, PAK1, PAK3, PALD1, PALLD, PALM2AKAP2, PAM, PANK1, PAQR4, PARD3, PARVB, PATJ, PATL2, PAWR, PBX1, PCDH12, PCDHGA1, PCDHGA10, PCDHGA11, PCDHGA12, PCDHGA2, PCDHGA3, PCDHGA4, PCDHGA5, PCDHGA6, PCDHGA7, PCDHGA8, PCDHGA9, PCDHGB1, PCDHGB2, PCDHGB3, PCDHGB4, PCDHGB5, PCDHGB6, PCDHGB7, PCDHGC3, PCDHGC4, PCDHGC5, PCED1B, PCGF6, PCLAF, PCSK4, PCTP, PDCD1, PDE4A, PDE4D, PDE6G, PDE7B, PDE8B, PDGFA, PDGFB, PDIA4, PDIA6, PDK1, PDLIM1, PDXP, PDZD2, PDZD4, PDZD7, PEA15, PEG3, PER2, PER3, PERP, PEX11G, PEX12, PEX7, PFKFB2, PFN2, PGAP1, PGBD1, PGM2L1, PHACTR1, PHETA2, PHF23, PHLDA1, PHLDB1, PHLDB2, PHLDB3, PHTF1, PIANP, PIEZO1, PIF1, PIGZ, PIK3AP1, PIK3R3, PIK3R6, PIM1, PIM3, PIP5KL1, PIWIL2, PKIG, PKP2, PLA2G4A, PLAUR, PLB1, PLCB1, PLCB4, PLCD3, PLCD4, PLCH1, PLCH2, PLD6, PLEC, PLEK, PLEK2, PLEKHA2, PLEKHA5, PLEKHA7, PLEKHB1, PLEKHB2, PLEKHD1, PLEKHG1, PLEKHG3, PLEKHH2, PLEKHO2, PLGLB2, PLIN5, PLLP, PLPP3, PLPP6, PLSCR1, PLXNA4, PMEPA1, PMVK, PNMA3, PNMA5, PNMA8A, PNP, PODXL, POLE2, POLR1G, POU5F1B, POU6F1, PPFIA3, PPFIBP1, PPM1L, PPM1N, PPP1CA, PPP1R14B, PPP1R16A, PPP1R16B, PPP1R18, PPP1R1C, PPP1R3E, PPP1R9B, PPP2R5B, PPP4R4, PRCP, PRDM1, PRDX1, PREX1, PRICKLE3, PRICKLE4, PRKAG2, PRKAR2B, PRKCG, PRKN, PRL, PROM1, PROX1, PRPH2, PRRT1, PRSS36, PRXL2B, PRXL2C, PSMB3, PSMC3IP, PSPH, PTER, PTGER2, PTGFRN, PTGIR, PTGS2, PTK7, PTMS, PTPN22, PTPRB, PTPRK, PTPRM, PTPRN2, PWWP3A, PXMP2, PXYLP1, PYCARD, PYCR1, PYCR3, QPCT, RAB11FIP5, RAB17, RAB20, RAB23, RAB25, RAB32, RAB33A, RAB34, RAB35, RAB38, RAB8B, RACGAP1, RAD51AP1, RAD54L, RADX, RAI1, RAI14, RAI2, RALB, RALBP1, RALGPS1, RAMP1, RANBP10, RAP1GAP2, RAPGEF5, RAPSN, RARA, RARG, RASAL1, RASD2, RASGRF2, RASGRP3, RASSF2, RASSF6, RASSF8, RAVER1, RBBP8, RBBP9, RBFOX2, RBM11, RBM43, RBMXL2, RCOR1, REELD1, REG4, REL, RELB, RELT, RFX2, RGMA, RGMB, RGPD2, RGS1, RGS13, RGS16, RGS19, RHBDF2, RHOB, RHOBTB1, RHOBTB3, RHOU, RHOV, RIBC1, RIC3, RIDA, RILPL2, RMI2, RNASE6, RNF122, RNF135, RNF144B, RNF168, RNF17, RNF175, RNF19B, RNF222, ROBO1, ROR1, RORA, RRAD, RRH, RRM2, RSPH1, RSPH4A, RSPO4, RTKN, RTKN2, RTL5, RTN3, RTN4RL1, RUFY4, RUVBL1, RWDD2B, RXRA, S100A11, S100A9, S100B, S100P, S100Z, S1PR2, S1PR3, SAC3D1, SACK1D, SACK1F, SACK1G, SACK1H, SAMD12, SAMD3, SAMHD1, SAMSN1, SANBR, SAP30, SAPCD2, SARDH, SARM1, SASH1, SAXO5, SBK1, SBNO2, SCARB1, SCARF2, SCCPDH, SCD, SCN9A, SCNN1A, SCPEP1, SDC4, SDCBP2, SDK1, SDK2, SEC23B, SEL1L3, SELENOM, SELP, SEMA3B, SEMA4A, SEMA5A, SEMA7A, SEPSECS, SEPTIN11, SEPTIN5, SERAC1, SERP2, SERPINB6, SERPINE1, SERPINE2, SERPINF1, SERPINF2, SERPINH1, SERPINI1, SESN2, SESN3, SFN, SFT2D3, SGCB, SGIP1, SGK1, SGSM1, SGTB, SH2B2, SH2D2A, SH2D4A, SH3BGRL2, SH3BP4, SH3GL1, SH3PXD2B, SH3RF1, SH3RF3, SHB, SHF, SHISA2, SIAH3, SIGLEC6, SIK2, SIPA1L2, SIRAL1, SIRT2, SKAP2, SKI, SKIL, SKOR1, SKP2, SLC12A7, SLC16A14, SLC16A2, SLC16A3, SLC16A6, SLC17A7, SLC18A2, SLC1A4, SLC1A5, SLC22A13, SLC22A17, SLC22A4, SLC25A19, SLC25A20, SLC25A29, SLC25A4, SLC25A42, SLC25A43, SLC25A45, SLC26A7, SLC29A1, SLC2A6, SLC2A9, SLC30A3, SLC33A2, SLC35F2, SLC38A3, SLC39A14, SLC39A8, SLC3A1, SLC40A1, SLC43A3, SLC46A1, SLC46A3, SLC49A3, SLC4A1, SLC4A11, SLC4A5, SLC4A9, SLC52A2, SLC5A2, SLC5A3, SLC5A6, SLC60A1, SLC6A8, SLC7A3, SLC7A5, SLCO4A1, SLCO4C1, SLFN11, SLFN12L, SMAD1, SMAD6, SMARCD3, SMC4, SMCO4, SMIM1, SMIM13, SMIM3, SMOX, SMPDL3B, SNAI1, SNAI3, SNCA, SNN, SNRNP25, SNTG2, SNX11, SNX24, SOAT2, SOCS2, SORBS1, SORCS3, SOX4, SOX8, SP6, SPAG1, SPAG4, SPAG8, SPARC, SPART, SPATA6, SPATA6L, SPATS2L, SPECC1, SPEF2, SPHK1, SPIN2B, SPINDOC, SPMIP4, SPMIP8, SPNS2, SPON1, SPON2, SPRED2, SPRY1, SPRY2, SPRY4, SPRYD7, SPSB1, SPSB2, SPTBN4, SPTBN5, SRF, SRRD, SSBP4, SSTR3, SSX2IP, ST3GAL6, ST6GALNAC1, ST8SIA1, STAP1, STAP2, STARD4, STARD8, STAT4, STIP1, STK31, STK32C, STMN1, STON1, STON1-GTF2A1L, STOX2, STRC, STRIP2, STX11, STX1A, STX1B, STX6, STXBP1, SUGCT, SULF2, SUOX, SVIP, SWAP70, SYAP1, SYCE2, SYDE2, SYN1, SYNGR3, SYNJ2BP, SYT13, TAFA1, TAGLN2, TARP, TARS1, TBC1D10B, TBC1D16, TBK1, TBX21, TBXA2R, TBXAS1, TCEAL3, TCF4, TCF7L2, TCP10L, TDRD12, TEAD1, TECTA, TEDC1, TEF, TEKTIP1, TENM1, TESC, TESK1, TESMIN, TET1, TET3, TEX14, TFAP2E, TFCP2L1, TFPI, TGFA, TGFBR3, THAP8, THBS1, THEMIS2, THNSL2, THRA, TIFA, TIGD2, TIGIT, TIMD4, TIMELESS, TIMP2, TIMP3, TINCR, TJP3, TK1, TKTL1, TLE1, TLE3, TLN2, TLR1, TLR10, TLR6, TMBIM1, TMEM119, TMEM156, TMEM184A, TMEM184B, TMEM192, TMEM200A, TMEM217, TMEM220, TMEM232, TMEM240, TMEM25, TMEM272, TMEM37, TMEM44, TMEM45B, TMEM50B, TMEM59L, TMEM62, TMEM79, TMEM88, TMOD1, TMPRSS11E, TMPRSS3, TMPRSS5, TMPRSS6, TNF, TNFRSF12A, TNFRSF13C, TNFRSF18, TNFRSF1B, TNFRSF21, TNFRSF4, TNFRSF9, TNFSF11, TNFSF14, TNFSF8, TNFSF9, TNIP3, TNK1, TNNI3K, TNRC18, TNS2, TNXB, TOB2, TOGARAM2, TOMM20L, TOP2A, TOR3A, TOX, TOX2, TP53I11, TP53I3, TP53INP1, TP63, TPH1, TPI1, TPPP, TPTE2, TPX2, TRABD2A, TRAF4, TRAM1L1, TRH, TRIB1, TRIM2, TRIM22, TRIM32, TRIM7, TRIM71, TRIO, TRIP10, TRIQK, TRO, TRPC1, TRPM2, TSEN2, TSHZ2, TSPAN13, TSPAN2, TSPAN32, TSPAN5, TSPO, TSPYL5, TTC12, TTC34, TTC7A, TTC8, TTK, TUB, TUBB2B, TUBB4A, TUBB4B, TUBG2, TUFT1, TUSC1, TUSC3, TXLNA, TXNIP, TXNRD1, TYMP, TYMS, TYRO3, UAP1, UBALD1, UBE2D1, UBE2T, UBQLNL, UBTD2, UGDH, UHRF1, ULBP1, ULBP2, UNC45A, UNC5B, UNC93B1, UPK3B, UQCC3, USHBP1, USP2, USP30, USP35, UST, VANGL1, VANGL2, VASH1, VASH2, VASP, VCL, VDR, VEGFA, VIPR2, VPS37D, VWA3A, VXN, WASF1, WBP2NL, WDFY4, WDR47, WDR86, WEE1, WHRN, WIPI1, WNK3, WNT2B, WNT5A, WNT7A, WWC1, XAF1, XDH, XKRX, YARS1, YBX3, YPEL1, YPEL4, YWHAH, ZBED3, ZBP1, ZBTB16, ZBTB34, ZBTB37, ZBTB38, ZC3H12B, ZC3H12D, ZC3H6, ZC3HAV1L, ZCCHC12, ZCCHC24, ZDHHC11, ZDHHC11B, ZDHHC14, ZDHHC24, ZFHX3, ZFP36, ZFP36L2, ZFP37, ZFP62, ZFPM1, ZFYVE21, ZFYVE9, ZGLP1, ZIM2, ZKSCAN8, ZNF101, ZNF135, ZNF154, ZNF165, ZNF169, ZNF19, ZNF2, ZNF208, ZNF215, ZNF229, ZNF23, ZNF287, ZNF296, ZNF334, ZNF385A, ZNF391, ZNF396, ZNF404, ZNF423, ZNF441, ZNF462, ZNF469, ZNF471, ZNF473, ZNF483, ZNF497, ZNF510, ZNF543, ZNF550, ZNF618, ZNF619, ZNF660, ZNF662, ZNF667, ZNF668, ZNF699, ZNF704, ZNF711, ZNF730, ZNF768, ZNF80, ZNF853, ZNRD2, ZNRF1, ZSCAN23, ZSWIM5, ZSWIM6, ZW10, ZWINT

Column: NIHMS1890046-supplement-Table_S2__Single-Cell_RNA-Seq-Based_Naive_T_Cell_Differential_Gene_Expression__Related_to_Figure_3.xlsx-Fetal_vs_Adult-Unnamed_0
Caption: genes spanned diverse functionalities including transcriptional and post-translational regulation, signal transduction, and cytoskeletal regulation (**Table S2**)
Genes (59): ACTB, AIF1, ANXA1, AREG, CACYBP, CCND2, CCND3, CD52, CFL1, CIRBP, CITED2, CORO1B, COTL1, CREM, CRIP1, CXCR4, DDX24, DUSP1, EMP3, ENO1, EZR, GAPDH, GZMA, HMGA1, HSP90AA1, HSPA1A, HSPD1, HSPE1, ISG15, ITM2A, JUNB, KLF2, KLF6, KLRB1, LMNA, LRRFIP1, MGAT4A, MYL6, NR4A2, PFN1, PIK3IP1, PPP1CA, RGS1, RPS24, SLC25A5, SMC4, SOX4, SRSF7, SVIP, TAGLN2, TMSB4X, TSC22D3, TXNIP, UBB, VIM, YBX1, YBX3, ZFP36L2, ZNF331

Column: NIHMS1890046-supplement-Table_S2__Single-Cell_RNA-Seq-Based_Naive_T_Cell_Differential_Gene_Expression__Related_to_Figure_3.xlsx-Fetal_vs_UCB-Unnamed_0
Caption: genes spanned diverse functionalities including transcriptional and post-translational regulation, signal transduction, and cytoskeletal regulation (**Table S2**)
Genes (17): ACTB, ANXA1, CACYBP, CREM, CRIP1, EMP3, EZR, FTH1, HSP90AA1, HSPA1A, HSPD1, HSPE1, JUNB, LMNA, RPS4Y1, TXNIP, VIM

Column: NIHMS1890046-supplement-Table_S2__Single-Cell_RNA-Seq-Based_Naive_T_Cell_Differential_Gene_Expression__Related_to_Figure_3.xlsx-UCB_vs_Adult-Unnamed_0
Caption: genes spanned diverse functionalities including transcriptional and post-translational regulation, signal transduction, and cytoskeletal regulation (**Table S2**)
Genes (9): AIF1, ITM2A, JUNB, RGS1, RPS24, RPS4Y1, SMC4, SOX4, ZFP36L2
